Gene lists read by software from the paper's tables and supplementary files (Rummagene). Names were converted to human gene symbols, whatever the organism studied; row order is not kept.

Genes (10): CDC42, EZH2, FBXW7, GRIA1, KAT2B, MAPK8, NOTCH1, PTEN, RPS6KB1, SNAI1
Column: main.nxml--Symbol
Caption: using the cytoHubba plugin of Cytoscape (Fig. 5D). The protein scores are shown in **Table 2**  Top 10 genes in network ranked by degree methodPTENNOTCH1CDC42EZH2MAPK8GRIA1FBXW7RPS6KB1KAT2BSNAI1

Paper: PMC10238740
